Gene lists read by software from the paper's tables and supplementary files (Rummagene). Names were converted to human gene symbols, whatever the organism studied; row order is not kept.

Genes (411): TMEM182, FBXO15, ACSS1, DET1, PDCD10, PKP4, GLMN, ASB7, FAAH2, TPR, ITPRID2, FAF1, IL5RA, FOXN3, TASP1, SNX29, ASPH, CPS1, TTC21B, IQCK, CENPQ, ARHGAP21, CEP85L, DNAI4, MBIP, KIZ, FTCDNL1, PTER, KLHL32, NEK10, CPPED1, HDDC2, SH3YL1, SH3BGR, DDX10, JAK1, NDUFAF5, NUDT19, CARNMT1, BZW2, ZNF780B, MOB3B, COL4A4, KIF21A, GP6, C2CD5, RFC3, TP63, DOCK4, SLX4IP, PPP1R12A, HECTD2, TMED3, PTPRJ, SERPINI1, TPK1, ATP13A4, GAS2, LHFPL6, GPD2, PANX1, LRRC1, SIRPG, PLCXD2, MTHFSD, ATXN10, ANKRD50, TBC1D15, CDK5RAP2, TSEN15, ADCK1, ZNRF3, CCSER2, PTPRC, ITFG1, RADX, SMYD3, IRS1, ABCC11, RNF6, COIL, PGM1, TTC8, MGMT, AMER1, ZFHX4, C9orf85, STXBP3, CCDC102B, MSRA, EPRS1, DIPK2A, CAV1, STON1, ZNF736, APMAP, PEX26, EPN1, FBXL17, ZNF644, PKIB, GIPC2, MRPL13, XKR9, SH2D4B, FBN1, MBOAT1, TSPAN12, CDYL2, BICD1, KCTD16, JKAMP, GRID1, TLN2, P3H2, ZNF490, TAFA2, BBS9, NEDD1, BID, BRCC3, FGGY, ARHGAP24, PLEKHB2, KCNMB4, SYDE2, KIAA0825, OGFRL1, ELP4, PTH2R, CEP170, GINS1, CTH, FAR1, SLC30A4, ZW10, IMMP2L, DAPK1, TTC17, GBE1, CAAP1, BMS1, HIRA, PRMT3, UBA2, CHMP2B, ZNF787, CEP89, ELAPOR2, PRR4, E2F7, UPRT, PUS7L, WDR11, TM2D1, MRC2, IPMK, RAB27A, KBTBD3, MKKS, HPS4, HBG2, IQUB, PCMTD1, HGSNAT, IVNS1ABP, RBMS3, GXYLT1, ATP6V1E1, AXDND1, EPM2A, HSD17B4, RTF2, BPNT2, SLC25A13, RXYLT1, MYO6, MTERF1, ZNF487, MSRB2, EXT1, AK4, ARAP2, KIAA1328, CEP120, KPNA5, SIRAL2, ZNF519, SLC35G1, PSAT1, LANCL1, C16orf95, CEP44, TMEM135, LEMD3, SLC25A46, CHM, CCDC171, SUCLG1, GOPC, SPAG16, GDAP2, DZANK1, VPS50, HACE1, ODR4, OMA1, CCT6B, SH3BGRL, CHD9, TDRD3, UCHL5, SLC36A4, CWF19L2, BLTP3B, EGLN3, SWT1, GOLIM4, HS2ST1, VPS13A, TMEM232, CEP290, TMTC3, DAB1, TERF2IP, ECT2, FGF9, TENT5A, RALGAPA2, CCDC6, STXBP5, VLDLR, CHIC1, RECQL, DNM1L, ADAM32, IPO8, SPATA18, MANEA, EFHB, GYPC, ANO6, LRRC40, GALC, ST3GAL6, TRPV3, NPNT, COL19A1, EXTL2, DCUN1D5, STON1-GTF2A1L, LEPR, SPIN1, COP1, MTAP, ZNF680, CEP162, ZNF248, SMG9, SUCLG2, NSUN6, CNOT12, TMEM168, LMO4, PAPSS1, ZNF326, AURKA, AQR, LRRC69, FSIP1, RFX7, KICS2, ZNF721, TM2D3, PRELID2, CEP152, CFAP54, FANK1, PATJ, ZNF546, RGS9, PTAR1, CEP78, ZNF354B, ETHE1, MAN2A1, CDKN2A, GPC5, FAR2, DNAI3, ADAMDEC1, FRRS1, TNFRSF11B, TOP2B, TTC5, SCG5, MRE11, TBC1D22A, SLC67A2, WDR27, PHF3, VCAN, KIAA0586, TBC1D30, TRIM22, GPR75-ASB3, LINS1, C10orf143, IFT74, TBC1D32, OSTF1, ZNF215, SMCO4, BRIP1, PARVG, SPESP1, ZNF678, JRKL, ALCAM, WDR3, APP, DTWD2, MSI2, KRABD5, EXOC6B, UTP25, NAA30, CD109, ZNF117, TMEM38B, TTC23, RAB21, MCM5, FAM174B, HELLS, ZNF791, SUMF1, BCKDHB, ETNK1, GCA, CFAP161, PHKB, NSUN3, DGKI, LRP3, TMEM68, UGT8, SLC38A6, ARL6IP6, GALNT3, SLC30A7, UBE3D, CCDC7, CRLS1, CDC73, CCSER1, CCDC93, DGCR2, ZNF37A, TAF4, TLE4, YIPF7, TRDMT1, ARL15, MINDY3, LCA5, PDE4D, RALGPS2, NNT, AVEN, ABCD3, XRN2, KDM4C, ARL5B, ABCD2, NTN1, EPS8, ARMH4, NDUFS4, SOX6, DERA, STPG2, CBLB, ALKBH8, ESF1, ZNF627, NBAS, ZNF107, CCNG2, TMEM117, IMMP1L, BCAS3, CHEK2, DZIP3, KATNIP, POT1, DLG2, TMEM106B, ZNF133, MB21D2, MMUT, VRK1, ZNF267, RPS6KC1, WARS2, ROCK1, ZNF138, CFAP69, HHAT, CCDC148, DPY19L1
Column: 41467_2023_38429_MOESM4_ESM.xlsx-Figure_3c-Unnamed_8; 41467_2023_38429_MOESM4_ESM.xlsx-Figure_3f-AB

Paper: PMC10244318
